Source: Rummagene, which extracts columns of genes from supplementary tables. Genes are given as human symbols even where the study used another organism, and not in the table's order.

Genes (14): C4A, CAMK1G, CCDC178, CUX2, DIO2, EGR1, GPR37L1, LONRF1, MRAS, RP1, RPP25, SP5, SYNPR, TMEM178B
Column: main.nxml-Table_2-Gene_name

Genes (10): CCNA1, CCNE1, CDKN1A, CDKN1B, EGR1, GAPDH, MYF5, MYH6, MYOD1, MYOG
Column: mmc1.docx-0-Primer_Name; mmc1.docx-0-Primer_Sequence

Paper: PMC11635649
